Paper: PMC12085452
Source: Rummagene, which extracts columns of genes from supplementary tables. Genes are given as human symbols even where the study used another organism, and not in the table's order.

Column: 12672_2025_Article_2649.nxml-Table_2-Gene
Genes (20): CFHR3, HMMR, PAGE1, PFN2, POF1B, MAGEA6, CCDC34, S100A9, HAVCR1, CBX2, MSC, MYCN, ADH4, ANXA10, KRT17, TKTL1, NEIL3, CYP2C9, UCK2, SLC1A7

Column: 12672_2025_2649_MOESM4_ESM.pdf-0-ID
Genes (22): PIF1, TMEM65, MCM7, TFDP1, NEK2, RCC2, TOPBP1, DCLRE1C, SLC7A1, CCNB2, UBE2S, PLK1, CFHR4, POLA2, KIF18B, CTSC, SKA3, CBX2, SHCBP1, PTTG1, FANCD2, GAS2L3

Column: 12672_2025_2649_MOESM4_ESM.pdf-1-Unnamed_0
Genes (22): PCNA, MCM2, MYBL2, NR6A1, ADAM9, DSCC1, EGLN3, MSH2, ANXA10, PKMYT1, NDRG3, CDC20, BCORL1, CENPI, CENPK, S100A11, SCRN1, MCM3, SASS6, CDC7, BCAT1, CKS2

Column: 12672_2025_2649_MOESM4_ESM.pdf-2-MIR210H
Genes (21): SLC38A1, SMOX, GLYATL1, CYP26B1, TTF2, RECQL4, CHML, F11, FEN1, YEATS2, SPINK4, SPATS2, CDCA5, ECT2, MCM8, NCAPH, KIF23, RELT, RDH16, RAP1GAP, GPRIN1

Column: 12672_2025_2649_MOESM4_ESM.pdf-3-Unnamed_0
Genes (21): DAB2, PHF19, DTL, EME1, NUF2, B3GNT9, KPNA2, PRC1, SGPP2, RUSC1, RAB42, CENPM, RRM2, PBK, SPC25, RIBC2, CENPE, C5orf34, BAK1, DTYMK, TUBA1C

Column: 12672_2025_2649_MOESM4_ESM.pdf-4-Unnamed_0
Genes (22): TCF3, AURKB, FIGNL1, FABP5, SMC4, CLIC1, CDC25B, SKA1, NT5DC2, NCAPG2, PM20D2, PKIB, RNF24, KIF11, S100A9, KIF20A, STX3, CDC6, CKAP2L, CENPW, KIF4A, SLC1A5

Column: 12672_2025_2649_MOESM4_ESM.pdf-5-Unnamed_0
Genes (21): BEND3, SLC25A1, UCK2, PLBD1, PRKCD, XRCC3, MELK, ADH4, XRCC2, UAP1L1, PSRC1, NDC80, CENPO, IQGAP3, FANCE, MSC, ARHGEF2, LPCAT4, EFNA3, RBL1, ABCC1

Column: 12672_2025_2649_MOESM4_ESM.pdf-6-Unnamed_0
Genes (21): MARCKS, E2F2, CIT, BARD1, CDC25C, TTYH3, TRAIP, WASF1, LRP12, SLC7A8, FANCI, CHAF1B, ALDOA, NAP1L1, BRCA1, HJURP, POLD1, MAD2L1, UHRF1, ZWINT, RAB3IL1

Column: 12672_2025_2649_MOESM4_ESM.pdf-7-Unnamed_0
Genes (21): TMEM201, ZNF239, PFKP, PIGS, BUB1, SLC10A1, MCM4, MTMR2, CENPA, TRNP1, MXD3, ATP1B3, MAMSTR, CDCA8, IFT52, GPSM2, LPCAT1, CDCA4, INCENP, AACS, DHDH

Column: 12672_2025_2649_MOESM4_ESM.pdf-8-Unnamed_0
Genes (22): CEP55, SLC25A2, UBE2T, WDHD1, TOP2A, CCNE2, OSBP2, TRIM45, NCAPD2, DEPDC1B, CDCA3, POLA1, STIL, CASP2, CPAP, HDAC2, GPD1L, FOXM1, STMN1, FZD7, C4orf46, A1BG

Column: 12672_2025_2649_MOESM4_ESM.pdf-9-Unnamed_0
Genes (22): TACC3, KNTC1, WDR62, PLXNA1, MCM6, DBF4, CDK2, ASPM, AURKA, EXO1, MAGEA6, MYCN, CDK16, CDCA2, ZIC2, PRIM1, PFN2, SLC16A3, CEP19, CDC25A, TTK, ESPL1

Column: 12672_2025_2649_MOESM4_ESM.pdf-10-Unnamed_0
Genes (22): CCDC34, CDK4, FAM24B, CDKN3, NEIL3, SNRPB, PFKFB4, POF1B, HPX, LIMK1, PAGE1, TRIP13, CDT1, RAD51, SKP2, HMMR, CENPL, STK39, BUB1B, SLC1A7, KRT17, E2F8

Column: 12672_2025_2649_MOESM4_ESM.pdf-11-Unnamed_0
Genes (20): CENPH, GINS1, CDK1, TMEM237, ASF1B, PNMA1, EZH2, ORC6, EPS8L3, IMPDH1, ARHGAP1, FCGBP, ATP1A1, LHFPL2, KIFC1, KIF3C, HMGA1, MKI67, P2RY6, CFHR3

Column: 12672_2025_2649_MOESM4_ESM.pdf-12-Unnamed_0
Genes (21): PAQR4, ANKRD13A, RACGAP1, NCAPG, DBF4B, NOP56, NAA40, AFM, CSF1, CCNA2, MCM5, HAVCR1, CCDC138, HELLS, E2F5, CENPF, TRIM54, MEX3A, ARL6IP6, PSMC3IP, TONSL

Column: 12672_2025_2649_MOESM4_ESM.pdf-13-Unnamed_0
Genes (20): BIRC5, LMNB2, TROAP, CDCA7, MCM10, CHEK1, LAPTM4B, CCNB1, LMNB1, DNMT1, CENPQ, SLC22A1, UBE2C, IGSF3, EIF5A2, GTSE1, FLNC, LDHD, RAD54L, PLK4

Column: 12672_2025_2649_MOESM4_ESM.pdf-14-Unnamed_0
Genes (22): FANCG, FBXO5, PRR11, KIF2C, KIF15, CHN2, CCNF, G6PD, DEPDC1, KIF14, TPX2, CDC45, CBX1, RFC4, IGF2BP3, BAMBI, ANLN, KCTD17, CDCA7L, TKTL1, KIF18A, DLGAP5
